Paper: PMC11761250
Source: Rummagene, which extracts columns of genes from supplementary tables. Genes are given as human symbols even where the study used another organism, and not in the table's order.

Column: antioxidants-14-00076.nxml-Table_1-Unnamed_1
Genes (17): UQCRFS1, COX4I1, ACAD9, CYCS, SDHC, COX5B, COQ7, ATP5PO, COQ3, NDUFV1, NDUFA6, SDHB, SDHA, CYC1, NDUFB4, NDUFS2, ATP5F1B
